Paper: PMC8783677
Source: Rummagene, which extracts columns of genes from supplementary tables. Genes are given as human symbols even where the study used another organism, and not in the table's order.

Column: jciinsight-6-146362-s161.xlsx-Upstream_Analysis-Upstream_Regulator
Caption: Supplemental table 7
Genes (1123): A2M, ABCA1, ABL1, ACACA, ACACB, ACKR1, ACKR2, ACKR3, ACOX1, ACTG1, ACTL6A, ACVR1, ACVR1C, ACVR2B, ACVRL1, ADAM17, ADARB1, ADIPOQ, ADRA1A, ADRA1B, ADRA1D, AGER, AGRP, AGT, AHR, AKR1B1, AKT1, ALB, ALDH1L1, ALDH3A1, ALG2, ALOX12, ALOX15B, AMBN, AMH, ANGPT1, ANGPTL4, ANKRD17, ANLN, ANXA1, ANXA2, ANXA5, APBB3, APC, API5, APOB, APOE, APP, AR, AREG, ARF1, ARHGAP11A, ARHGAP21, ARHGDIG, ARID4A, ARMC10, ARRB1, ASCC1, ASXL1, ASXL2, ATF1, ATF2, ATF3, ATF4, ATF7, ATG7, ATIC, ATM, ATN1, ATP1B3, ATP8A2, ATXN7, AURKA, B4GALT6, BACH1, BAG6, BAP1, BAX, BCL2, BCL2L1, BCL6, BCOR, BDNF, BFAR, BHLHA15, BIRC2, BLVRA, BMI1, BMP2, BMP4, BMP6, BMP7, BMX, BOP1, BRCA1, BRD2, BRD4, BRD7, BRIP1, BRMS1, BSCL2, BSG, BTC, BTG2, BTK, BTNL2, BTRC, C1QA, C3AR1, C5, CALCR, CALR, CAMK2G, CAMK2N1, CAMK2N2, CAPN2, CAPN3, CARM1, CASR, CAT, CAV3, CBL, CBX1, CBX3, CBX5, CBX8, CCDC22, CCL11, CCL2, CCL5, CCN1, CCN2, CCN5, CCNA1, CCNA2, CCND1, CCND2, CCNE1, CCNI, CCNT1, CD14, CD24, CD28, CD38, CD40, CD40LG, CD44, CDC27, CDCA2, CDCA7L, CDH13, CDH5, CDK1, CDK2, CDK3, CDK4, CDK5, CDK9, CDKN1A, CDKN1B, CDKN1C, CDKN2A, CDT1, CEACAM1, CEBPA, CEBPB, CEBPD, CEBPG, CELF1, CERS2, CERS5, CETP, CFAP45, CFLAR, CFTR, CGA, CGAS, CHD4, CHEK2, CHI3L1, CHRNA3, CHUK, CIRBP, CITED2, CKS1B, CLCA2, CLCN5, CLDN7, CLK1, CLK4, CLOCK, CLTC, CLU, CNOT6L, CNOT7, CNR1, CNTF, CNTFR, COL18A1, COMMD1, COMMD3-BMI1, COP1, COPS2, COPS3, COPS5, COPS7A, COPS7B, COPS8, CREB1, CREB3, CREBBP, CREM, CRP, CSF1, CSF1R, CSF2, CSF3, CST5, CTBP1, CTH, CTNNB1, CTNND1, CUL1, CUL4A, CUL7, CUX1, CX3CL1, CXCL8, CXCR4, CXXC1, CYB5R4, CYP11B2, CYP1B1, CYP27A1, CYP2R1, CYP51A1, DAB2IP, DACH1, DACH2, DAZL, DCN, DDB1, DDB2, DDIT3, DDR1, DEK, DEPDC1, DESI2, DGAT2, DHX58, DHX8, DIABLO, DICER1, DKK1, DLL1, DMD, DNAJB4, DNAJB6, DNASE1L3, DNASE2, DNM2, DNMT1, DNMT3B, DOCK8, DPP4, DPY30, DTX1, DYNLL1, DYRK1A, DYSF, E2F1, E2F2, E2F3, E2F4, E2F5, E2F6, E2F7, E2F8, EBF4, EBI3, ECSIT, ECT2, EDN1, EDN3, EED, EFNA1, EFNA2, EGF, EGFLAM, EGFR, EGR1, EGR2, EHMT2, EIF2AK2, EIF2AK3, EIF2AK4, EIF3A, EIF4E, EIF4G1, ELAVL1, ELF4, ELK1, ELOA, ELOVL2, EMD, EOMES, EP300, EP400, EPAS1, EPCAM, EPO, ERBB2, ERBB3, ERBB4, EREG, ERG, ERN1, ERVW-1, ESR1, ESR2, ESRRA, ESRRG, ETS1, ETS2, EZH2, EZR, F10, F2, F2R, F2RL1, F3, F7, FABP5, FADD, FAM3B, FANCA, FANCC, FANCE, FANCF, FANCG, FANCL, FAS, FAT1, FBLN5, FBN1, FBXL12, FBXL17, FBXL7, FBXO32, FBXO42, FCER1G, FCN1, FERD3L, FGF1, FGF2, FGF21, FGF3, FGF4, FGF7, FGFR1, FGFR3, FGFR4, FH, FKBPL, FLOT1, FLT1, FN1, FOLR1, FOS, FOXC2, FOXD2, FOXD3, FOXK1, FOXM1, FOXO1, FOXO3, FOXO4, FOXP3, FSCN1, FSTL3, FXYD1, FZD8, FZD9, FZR1, GADD45G, GADD45GIP1, GAPDH, GCK, GDF15, GDF2, GDF9, GFI1, GFPT1, GH1, GHR, GHRL, GJA1, GLI1, GLI2, GLRX, GMNN, GNA12, GNA15, GNB1, GNE, GNL2, GNL3, GPAT3, GPSM1, GRP, GRPR, GSK3B, H2AX, HABP2, HAS3, HBP1, HCAR2, HDAC1, HDAC2, HDAC3, HDAC5, HDAC6, HERPUD1, HEXIM1, HEY1, HGF, HIC1, HIF1A, HINT1, HMGB1, HMGCR, HMOX1, HNF1B, HNF4A, HNRNPA1, HNRNPA2B1, HOXA13, HOXA5, HOXB3, HOXB5, HOXB7, HR, HRAS, HS6ST1, HS6ST2, HSD11B1, HSF1, HSP90AA1, HSPA5, HSPA9, HSPB8, HTT, ICMT, ID1, ID3, ID4, IFI16, IFIH1, IFNA10, IFNA14, IFNA16, IFNA17, IFNA2, IFNA21, IFNA4, IFNA5, IFNA6, IFNA7, IFNA8, IFNAR1, IFNAR2, IFNB1, IFNE, IFNG, IFNK, IFNL1, IFNL4, IFNLR1, IGF1, IGF1R, IGF2, IGFBP2, IGFBP7, IKBKB, IKBKE, IKBKG, IKZF3, IL10, IL10RA, IL12A, IL12B, IL12RB1, IL13, IL15, IL17A, IL17D, IL1A, IL1B, IL1RN, IL2, IL21, IL27, IL3, IL4, IL5, IL6, IL6R, IL7, ING3, ING5, INHA, INHBA, INS, INSIG1, INSIG2, INSR, IRAK4, IRF1, IRF2, IRF3, IRF4, IRF5, IRF6, IRF7, IRF8, IRF9, IRS2, ISCU, ISG15, ITGA3, ITGA4, ITGA5, ITGAV, ITGB1, ITGB1BP1, ITGB3, ITIH4, JADE1, JAK1, JAK2, JAK3, JMJD1C, JUN, JUNB, JUND, KAT2A, KAT2B, KAT6A, KCNMA1, KDM5A, KDM5B, KDM6B, KHDRBS2, KIT, KITLG, KLF2, KLF4, KLF5, KLF6, KLHL21, KLKB1, KMT2A, KRAS, KSR2, LAMTOR5, LARGE1, LCAT, LDLR, LEF1, LEP, LEPR, LGALS1, LGALS8, LIF, LIFR, LILRB1, LIMA1, LMNA, LMNB1, LPCAT1, LPIN1, LPL, LRAT, LRPAP1, LRRC8C, LTB4R2, MACROH2A1, MAGEA11, MAN2C1, MAP2K1, MAP2K3, MAP2K4, MAP2K6, MAP2K7, MAP3K1, MAP3K11, MAP3K14, MAP3K3, MAP3K5, MAP3K7, MAP3K8, MAP4K4, MAPK13, MAPK14, MAPK7, MAPK8, MAPK9, MAPKAP1, MAPKAPK2, MAPT, MARCHF6, MAT2A, MAVS, MAX, MBD2, MBTPS1, MCAM, MCM7, MDM2, MDM4, MECOM, MED1, MED14, MED21, MED7, MEF2D, MEFV, MEOX2, MET, MFGE8, MFSD2A, MGAT3, MIF, MINDY3, MITF, MKNK1, MKNK2, MLST8, MRTFB, MSC, MSI1, MSTN, MTBP, MTOR, MUC1, MUC4, MUCL1, MYB, MYBL2, MYC, MYCN, MYD88, MYF5, MYOC, MYOCD, MYOD1, MYZAP, MZF1, NAB2, NBN, NCOA3, NCOA6, NCOR1, NDP, NELFA, NELFB, NELFE, NEUROG1, NFATC2, NFE2L2, NFIB, NFIC, NFIL3, NFIX, NFKB1, NFKBIA, NFKBIE, NFYA, NFYB, NGF, NGFR, NKX2-1, NKX2-3, NLRC5, NLRP12, NLRX1, NOC3L, NOG, NOS2, NOTCH1, NOTCH2, NOTCH3, NOTCH4, NOX1, NOX4, NPAT, NPC1, NPC2, NPPA, NPPC, NPR1, NR1H2, NR1H3, NR1H4, NR1I2, NR1I3, NR2E1, NR3C1, NR4A1, NRAS, NREP, NRF1, NRG1, NRG2, NRIP1, NRXN1, NSD2, NTF3, NTRK2, NUAK2, NUCLEOLIN, NUDT6, NUMB, NUMBL, NUP98, NUPR1, OBP2B, OGA, OGT, OLA1, ONECUT1, ORC3, ORC4, ORMDL3, OSBP, OSBPL8, OSM, OSMR, PAF1, PARP1, PARP9, PAX3, PAX6, PBX1, PCBP2, PCLAF, PCM1, PCYT1A, PDCD4, PDE3A, PDGFB, PDLIM2, PDX1, PEMT, PF4, PFKP, PGR, PHB2, PHF5A, PHF8, PI3, PIAS1, PIK3CA, PIK3R1, PIK3R2, PIK3R3, PIM1, PIN1, PIWIL4, PKD1, PKM, PKP2, PLA2G2A, PLCG2, PLCL1, PLK1, PLK2, PLK4, PLOD1, PLP2, PML, PNPT1, POLDIP3, POLR2A, POMC, PON2, POR, POU2AF1, POU2F1, POU2F2, POU5F1, PPARA, PPARD, PPARG, PPARGC1A, PPIF, PPM1A, PPM1B, PPP1CB, PPP1R13L, PPP1R3G, PPP2R5C, PPP5C, PRDM1, PRDM5, PRDX6, PRG3, PRKAA1, PRKAA2, PRKAG3, PRKAR2A, PRKCA, PRKCB, PRKCD, PRKCE, PRKD1, PRKD2, PRKDC, PRKG1, PRL, PRLR, PROCR, PROK1, PROX1, PRPF19, PRTN3, PSEN1, PSMB9, PSMD10, PTEN, PTGER4, PTGES, PTGES2, PTGS1, PTGS2, PTH, PTHLH, PTK2, PTPMT1, PTPN6, PTPN9, PTPRJ, PURA, PYCARD, RABL6, RAC1, RACK1, RAF1, RALA, RALB, RALBP1, RARA, RARB, RASSF1, RASSF6, RB1, RBL1, RBL2, RBM5, RBPJ, RCE1, RDX, RECK, REL, RELA, RET, RETN, RFXANK, RFXAP, RGCC, RGS2, RHO, RHOA, RHOC, RHOH, RIGI, RIPK1, RLIM, RLN1, RNASEH2A, RNASEH2B, RNASEL, RND3, RNF2, RNF207, RNF216, ROR2, RORA, RORC, RPL11, RPL22, RPS6KB1, RPSA, RRP1B, RSL1D1, RTKN, RUNX2, RUNX3, RUVBL1, RXRA, S100A14, S100A4, S100A6, S100A7, S100A8, S100A9, SAFB, SAFB2, SAMSN1, SASH1, SAT1, SATB1, SBDS, SCAP, SCARB1, SCD, SDC2, SENP7, SERPINB5, SERPINE1, SETD2, SFN, SGK1, SHARPIN, SHC1, SHH, SHOX, SIAH1, SIAH2, SIN3B, SIRT1, SIRT2, SIRT6, SKP2, SLC5A8, SLC9A3, SLK, SMAD1, SMAD2, SMAD3, SMAD4, SMAD7, SMARCA2, SMARCA4, SMARCB1, SMO, SNAI1, SNAP91, SNCA, SND1, SNW1, SOAT1, SOCS1, SOCS3, SOD1, SOX1, SOX11, SOX2, SOX3, SP1, SP3, SP4, SP6, SPARC, SPDEF, SPHK1, SPI1, SPOCK1, SPP1, SPRY1, SPRY2, SPRY4, SQSTM1, SRC, SREBF1, SREBF2, SRF, SRSF3, SSRP1, SSTR2, ST6GALNAC1, ST8SIA1, STAT1, STAT2, STAT3, STAT4, STAT5A, STAT6, STING1, STK11, SUMO3, SUPT16H, SYK, SYNM, SYVN1, TAB1, TACC3, TAF4, TAL1, TAP1, TAPBP, TAS1R3, TASP1, TBK1, TBL1X, TBP, TBX1, TBX2, TBX5, TCF3, TCF4, TCF7L2, TEAD2, TENM1, TERT, TET2, TF, TFAP2A, TFAP4, TFB1M, TFDP1, TFDP2, TFPI, TFRC, TGFA, TGFB1, TGFB1I1, TGFB2, TGFB3, TGFBR1, TGFBR2, TGM2, THBS2, THOC1, THRA, THRB, TICAM1, TIMP3, TLE1, TLR1, TLR2, TLR3, TLR4, TLR7, TLR9, TMBIM6, TMEM184A, TNF, TNFAIP3, TNFRSF1A, TNFRSF1B, TNFRSF8, TNFSF10, TNFSF11, TNK1, TNPO2, TNR, TOB1, TOP1, TOX, TP53, TP63, TP73, TREM1, TREX1, TRIB1, TRIM24, TRIM25, TRIM38, TRPV2, TSC1, TSC2, TSC22D3, TWIST1, TYMP, TYMS, UACA, UBA1, UBA7, UBE2E1, UBE2I, UBE2L6, UCHL1, UCP1, ULK4, UPF1, USF1, USF2, USP18, USP19, UXT, VAV2, VAV3, VCAN, VCP, VEGFA, VHL, VIP, VTN, WDTC1, WNT1, WNT16, WNT3A, WNT7A, WRN, WT1, WWTR1, XDH, XIAP, XPO1, YAP1, YY1, ZBTB10, ZBTB17, ZBTB5, ZBTB7C, ZBTB8A, ZFP36, ZIC2, ZMPSTE24, ZNF148, ZNF217, ZNF580

Column: jciinsight-6-146362-s161.xlsx-Detail-Upstream_Regulator
Caption: Supplemental table 7
Genes (1124): A2M, ABCA1, ABL1, ACACA, ACACB, ACKR1, ACKR2, ACKR3, ACOX1, ACTG1, ACTL6A, ACVR1, ACVR1C, ACVR2B, ACVRL1, ADAM17, ADARB1, ADIPOQ, ADRA1A, ADRA1B, ADRA1D, AGER, AGRP, AGT, AHR, AKR1B1, AKT1, ALB, ALDH1L1, ALDH3A1, ALG2, ALOX12, ALOX15B, AMBN, AMH, ANGPT1, ANGPTL4, ANKRD17, ANLN, ANXA1, ANXA2, ANXA5, APBB3, APC, API5, APOB, APOE, APP, AR, AREG, ARF1, ARHGAP11A, ARHGAP21, ARHGDIG, ARID4A, ARMC10, ARRB1, ASCC1, ASXL1, ASXL2, ATF1, ATF2, ATF3, ATF4, ATF7, ATG7, ATIC, ATM, ATN1, ATP1B3, ATP8A2, ATXN7, AURKA, B4GALT6, BACH1, BAG6, BAP1, BAX, BCL2, BCL2L1, BCL6, BCOR, BDNF, BFAR, BHLHA15, BIRC2, BLVRA, BMI1, BMP2, BMP4, BMP6, BMP7, BMX, BOP1, BRCA1, BRD2, BRD4, BRD7, BRIP1, BRMS1, BSCL2, BSG, BTC, BTG2, BTK, BTNL2, BTRC, C1QA, C3AR1, C5, CALCR, CALR, CAMK2G, CAMK2N1, CAMK2N2, CAPN2, CAPN3, CARM1, CASR, CAT, CAV3, CBL, CBX1, CBX3, CBX5, CBX8, CCDC22, CCL11, CCL2, CCL5, CCN1, CCN2, CCN5, CCNA1, CCNA2, CCND1, CCND2, CCNE1, CCNI, CCNT1, CD14, CD24, CD28, CD38, CD40, CD40LG, CD44, CDC27, CDCA2, CDCA7L, CDH13, CDH5, CDK1, CDK2, CDK3, CDK4, CDK5, CDK9, CDKN1A, CDKN1B, CDKN1C, CDKN2A, CDT1, CEACAM1, CEBPA, CEBPB, CEBPD, CEBPG, CELF1, CERS2, CERS5, CETP, CFAP45, CFLAR, CFTR, CGA, CGAS, CHD4, CHEK2, CHI3L1, CHRNA3, CHUK, CIRBP, CITED2, CKS1B, CLCA2, CLCN5, CLDN7, CLK1, CLK4, CLOCK, CLTC, CLU, CNOT6L, CNOT7, CNR1, CNTF, CNTFR, COL18A1, COMMD1, COMMD3-BMI1, COP1, COPS2, COPS3, COPS5, COPS7A, COPS7B, COPS8, CREB1, CREB3, CREBBP, CREM, CRP, CSF1, CSF1R, CSF2, CSF3, CST5, CTBP1, CTH, CTNNB1, CTNND1, CUL1, CUL4A, CUL7, CUX1, CX3CL1, CXCL8, CXCR4, CXXC1, CYB5R4, CYP11B2, CYP1B1, CYP27A1, CYP2R1, CYP51A1, DAB2IP, DACH1, DACH2, DAZL, DCN, DDB1, DDB2, DDIT3, DDR1, DEK, DEPDC1, DESI2, DGAT2, DHX58, DHX8, DIABLO, DICER1, DKK1, DLL1, DMD, DNAJB4, DNAJB6, DNASE1L3, DNASE2, DNM2, DNMT1, DNMT3B, DOCK8, DPP4, DPY30, DTX1, DYNLL1, DYRK1A, DYSF, E2F1, E2F2, E2F3, E2F4, E2F5, E2F6, E2F7, E2F8, EBF4, EBI3, ECSIT, ECT2, EDN1, EDN3, EED, EFNA1, EFNA2, EGF, EGFLAM, EGFR, EGR1, EGR2, EHMT2, EIF2AK2, EIF2AK3, EIF2AK4, EIF3A, EIF4E, EIF4G1, ELAVL1, ELF4, ELK1, ELOA, ELOVL2, EMD, EOMES, EP300, EP400, EPAS1, EPCAM, EPO, ERBB2, ERBB3, ERBB4, EREG, ERG, ERN1, ERVW-1, ESR1, ESR2, ESRRA, ESRRG, ETS1, ETS2, EZH2, EZR, F10, F2, F2R, F2RL1, F3, F7, FABP5, FADD, FAM3B, FANCA, FANCC, FANCE, FANCF, FANCG, FANCL, FAS, FAT1, FBLN5, FBN1, FBXL12, FBXL17, FBXL7, FBXO32, FBXO42, FCER1G, FCN1, FERD3L, FGF1, FGF2, FGF21, FGF3, FGF4, FGF7, FGFR1, FGFR3, FGFR4, FH, FKBPL, FLOT1, FLT1, FN1, FOLR1, FOS, FOXC2, FOXD2, FOXD3, FOXK1, FOXM1, FOXO1, FOXO3, FOXO4, FOXP3, FSCN1, FSTL3, FXYD1, FZD8, FZD9, FZR1, GADD45G, GADD45GIP1, GAPDH, GCK, GDF15, GDF2, GDF9, GFI1, GFPT1, GH1, GHR, GHRL, GJA1, GLI1, GLI2, GLRX, GMNN, GNA12, GNA15, GNB1, GNE, GNL2, GNL3, GPAT3, GPSM1, GRP, GRPR, GSK3B, H2AX, HABP2, HAS3, HBP1, HCAR2, HDAC1, HDAC2, HDAC3, HDAC5, HDAC6, HERPUD1, HEXIM1, HEY1, HGF, HIC1, HIF1A, HINT1, HMGB1, HMGCR, HMOX1, HNF1B, HNF4A, HNRNPA1, HNRNPA2B1, HOXA13, HOXA5, HOXB3, HOXB5, HOXB7, HR, HRAS, HS6ST1, HS6ST2, HSD11B1, HSF1, HSP90AA1, HSPA5, HSPA9, HSPB8, HTT, ICMT, ID1, ID3, ID4, IFI16, IFIH1, IFNA10, IFNA14, IFNA16, IFNA17, IFNA2, IFNA21, IFNA4, IFNA5, IFNA6, IFNA7, IFNA8, IFNAR1, IFNAR2, IFNB1, IFNE, IFNG, IFNK, IFNL1, IFNL4, IFNLR1, IGF1, IGF1R, IGF2, IGFBP2, IGFBP7, IKBKB, IKBKE, IKBKG, IKZF3, IL10, IL10RA, IL12A, IL12B, IL12RB1, IL13, IL15, IL17A, IL17D, IL1A, IL1B, IL1RN, IL2, IL21, IL27, IL3, IL4, IL5, IL6, IL6R, IL7, ING3, ING5, INHA, INHBA, INS, INSIG1, INSIG2, INSR, IRAK4, IRF1, IRF2, IRF3, IRF4, IRF5, IRF6, IRF7, IRF8, IRF9, IRS2, ISCU, ISG15, ITGA3, ITGA4, ITGA5, ITGAV, ITGB1, ITGB1BP1, ITGB3, ITIH4, JADE1, JAK1, JAK2, JAK3, JMJD1C, JUN, JUNB, JUND, KAT2A, KAT2B, KAT6A, KCNMA1, KDM5A, KDM5B, KDM6B, KHDRBS2, KIT, KITLG, KLF2, KLF4, KLF5, KLF6, KLHL21, KLKB1, KMT2A, KRAS, KSR2, LAMTOR5, LARGE1, LCAT, LDLR, LEF1, LEP, LEPR, LGALS1, LGALS8, LIF, LIFR, LILRB1, LIMA1, LMNA, LMNB1, LPCAT1, LPIN1, LPL, LRAT, LRPAP1, LRRC8C, LTB4R2, MACROH2A1, MAGEA11, MAN2C1, MAP2K1, MAP2K3, MAP2K4, MAP2K6, MAP2K7, MAP3K1, MAP3K11, MAP3K14, MAP3K3, MAP3K5, MAP3K7, MAP3K8, MAP4K4, MAPK1, MAPK13, MAPK14, MAPK7, MAPK8, MAPK9, MAPKAP1, MAPKAPK2, MAPT, MARCHF6, MAT2A, MAVS, MAX, MBD2, MBTPS1, MCAM, MCM7, MDM2, MDM4, MECOM, MED1, MED14, MED21, MED7, MEF2D, MEFV, MEOX2, MET, MFGE8, MFSD2A, MGAT3, MIF, MINDY3, MITF, MKNK1, MKNK2, MLST8, MRTFB, MSC, MSI1, MSTN, MTBP, MTOR, MUC1, MUC4, MUCL1, MYB, MYBL2, MYC, MYCN, MYD88, MYF5, MYOC, MYOCD, MYOD1, MYZAP, MZF1, NAB2, NBN, NCOA3, NCOA6, NCOR1, NDP, NELFA, NELFB, NELFE, NEUROG1, NFATC2, NFE2L2, NFIB, NFIC, NFIL3, NFIX, NFKB1, NFKBIA, NFKBIE, NFYA, NFYB, NGF, NGFR, NKX2-1, NKX2-3, NLRC5, NLRP12, NLRX1, NOC3L, NOG, NOS2, NOTCH1, NOTCH2, NOTCH3, NOTCH4, NOX1, NOX4, NPAT, NPC1, NPC2, NPPA, NPPC, NPR1, NR1H2, NR1H3, NR1H4, NR1I2, NR1I3, NR2E1, NR3C1, NR4A1, NRAS, NREP, NRF1, NRG1, NRG2, NRIP1, NRXN1, NSD2, NTF3, NTRK2, NUAK2, NUCLEOLIN, NUDT6, NUMB, NUMBL, NUP98, NUPR1, OBP2B, OGA, OGT, OLA1, ONECUT1, ORC3, ORC4, ORMDL3, OSBP, OSBPL8, OSM, OSMR, PAF1, PARP1, PARP9, PAX3, PAX6, PBX1, PCBP2, PCLAF, PCM1, PCYT1A, PDCD4, PDE3A, PDGFB, PDLIM2, PDX1, PEMT, PF4, PFKP, PGR, PHB2, PHF5A, PHF8, PI3, PIAS1, PIK3CA, PIK3R1, PIK3R2, PIK3R3, PIM1, PIN1, PIWIL4, PKD1, PKM, PKP2, PLA2G2A, PLCG2, PLCL1, PLK1, PLK2, PLK4, PLOD1, PLP2, PML, PNPT1, POLDIP3, POLR2A, POMC, PON2, POR, POU2AF1, POU2F1, POU2F2, POU5F1, PPARA, PPARD, PPARG, PPARGC1A, PPIF, PPM1A, PPM1B, PPP1CB, PPP1R13L, PPP1R3G, PPP2R5C, PPP5C, PRDM1, PRDM5, PRDX6, PRG3, PRKAA1, PRKAA2, PRKAG3, PRKAR2A, PRKCA, PRKCB, PRKCD, PRKCE, PRKD1, PRKD2, PRKDC, PRKG1, PRL, PRLR, PROCR, PROK1, PROX1, PRPF19, PRTN3, PSEN1, PSMB9, PSMD10, PTEN, PTGER4, PTGES, PTGES2, PTGS1, PTGS2, PTH, PTHLH, PTK2, PTPMT1, PTPN6, PTPN9, PTPRJ, PURA, PYCARD, RABL6, RAC1, RACK1, RAF1, RALA, RALB, RALBP1, RARA, RARB, RASSF1, RASSF6, RB1, RBL1, RBL2, RBM5, RBPJ, RCE1, RDX, RECK, REL, RELA, RET, RETN, RFXANK, RFXAP, RGCC, RGS2, RHO, RHOA, RHOC, RHOH, RIGI, RIPK1, RLIM, RLN1, RNASEH2A, RNASEH2B, RNASEL, RND3, RNF2, RNF207, RNF216, ROR2, RORA, RORC, RPL11, RPL22, RPS6KB1, RPSA, RRP1B, RSL1D1, RTKN, RUNX2, RUNX3, RUVBL1, RXRA, S100A14, S100A4, S100A6, S100A7, S100A8, S100A9, SAFB, SAFB2, SAMSN1, SASH1, SAT1, SATB1, SBDS, SCAP, SCARB1, SCD, SDC2, SENP7, SERPINB5, SERPINE1, SETD2, SFN, SGK1, SHARPIN, SHC1, SHH, SHOX, SIAH1, SIAH2, SIN3B, SIRT1, SIRT2, SIRT6, SKP2, SLC5A8, SLC9A3, SLK, SMAD1, SMAD2, SMAD3, SMAD4, SMAD7, SMARCA2, SMARCA4, SMARCB1, SMO, SNAI1, SNAP91, SNCA, SND1, SNW1, SOAT1, SOCS1, SOCS3, SOD1, SOX1, SOX11, SOX2, SOX3, SP1, SP3, SP4, SP6, SPARC, SPDEF, SPHK1, SPI1, SPOCK1, SPP1, SPRY1, SPRY2, SPRY4, SQSTM1, SRC, SREBF1, SREBF2, SRF, SRSF3, SSRP1, SSTR2, ST6GALNAC1, ST8SIA1, STAT1, STAT2, STAT3, STAT4, STAT5A, STAT6, STING1, STK11, SUMO3, SUPT16H, SYK, SYNM, SYVN1, TAB1, TACC3, TAF4, TAL1, TAP1, TAPBP, TAS1R3, TASP1, TBK1, TBL1X, TBP, TBX1, TBX2, TBX5, TCF3, TCF4, TCF7L2, TEAD2, TENM1, TERT, TET2, TF, TFAP2A, TFAP4, TFB1M, TFDP1, TFDP2, TFPI, TFRC, TGFA, TGFB1, TGFB1I1, TGFB2, TGFB3, TGFBR1, TGFBR2, TGM2, THBS2, THOC1, THRA, THRB, TICAM1, TIMP3, TLE1, TLR1, TLR2, TLR3, TLR4, TLR7, TLR9, TMBIM6, TMEM184A, TNF, TNFAIP3, TNFRSF1A, TNFRSF1B, TNFRSF8, TNFSF10, TNFSF11, TNK1, TNPO2, TNR, TOB1, TOP1, TOX, TP53, TP63, TP73, TREM1, TREX1, TRIB1, TRIM24, TRIM25, TRIM38, TRPV2, TSC1, TSC2, TSC22D3, TWIST1, TYMP, TYMS, UACA, UBA1, UBA7, UBE2E1, UBE2I, UBE2L6, UCHL1, UCP1, ULK4, UPF1, USF1, USF2, USP18, USP19, UXT, VAV2, VAV3, VCAN, VCP, VEGFA, VHL, VIP, VTN, WDTC1, WNT1, WNT16, WNT3A, WNT7A, WRN, WT1, WWTR1, XDH, XIAP, XPO1, YAP1, YY1, ZBTB10, ZBTB17, ZBTB5, ZBTB7C, ZBTB8A, ZFP36, ZIC2, ZMPSTE24, ZNF148, ZNF217, ZNF580

Column: jciinsight-6-146362-s161.xlsx-Detail-Target_molecules_in_dataset
Caption: Supplemental table 7
Genes (593): ABCC2, ABCD3, ABI3BP, ACO1, ADAR, AFF3, AFG2A, AGO4, AGRN, AK4, AKAP11, AKIRIN1, AKR1B10, AKR1C3, ALG6, ANKH, ANXA1, APOL2, APOL6, AQP11, ARHGAP11A, ARHGAP19, ARHGEF4, ARHGEF6, ARID3B, ARID5B, ARMCX1, ARPP19, ARRDC3, ASF1B, ASNS, ATAD5, ATF3, ATL3, ATP11B, ATP1B1, ATP8B1, ATPAF1, ATPAF2, ATPSCKMT, B2M, B4GALNT1, B4GALT6, BAK1, BIRC3, BIRC5, BMAL2, BRI3BP, BRWD1, BST2, BTBD3, BTG2, BTN3A1, BTN3A2, BTN3A3, C11orf58, C11orf96, C12orf76, C3orf62, C6orf141, CADM1, CALD1, CAMSAP2, CASP1, CAST, CBFB, CBX5, CCNA1, CCNE1, CCNE2, CCNYL1, CD164, CD274, CDC37L1, CDC42BPA, CDC45, CDCA3, CDH2, CDK2, CDKN1A, CDKN1B, CDKN1C, CEBPD, CEMIP, CENPM, CEP57, CERS6, CFH, CFL2, CGNL1, CHAC1, CHIC1, CHIC2, CITED2, CKAP2L, CLIP4, CLMP, CLN8, CLU, CMPK2, CMTM4, CMTM6, CMTR2, CNIH3, CNIH4, CNN1, CNOT11, COL14A1, CPA4, CPEB2, CPNE3, CPT1A, CPVL, CREB3L2, CREB5, CREBRF, CTBP1, CTNNBIP1, CXCL14, CXCL8, CYB5R3, CYP2C8, DAG1, DAPK2, DBF4, DBI, DDAH1, DDIT3, DDX60, DDX60L, DHCR24, DHFR, DHRS2, DHX58, DICER1, DIO2, DIPK2A, DMRT1, DNAJB9, DNAJC12, DNAJC5, DOCK5, DSP, DTX3L, DUSP1, DUSP10, DUSP16, DUSP5, DUSP6, DUT, E2F1, E2F8, EEF2K, EFCAB14, EFNA1, EGLN3, EIF2AK2, EIF4E3, ELAVL2, ELL2, ELOVL7, EML1, EML2, EMP1, EMP2, ENO2, EPDR1, EPHA4, EPHB4, ERBIN, ESYT2, ETV1, ETV5, F2R, F3, FABP7, FADS1, FADS2, FBXW2, FCF1, FER, FGF2, FILIP1L, FLRT2, FNIP1, FOXQ1, FREM2, FTH1, FYCO1, FZD1, GADD45B, GAR1, GBP1, GBP2, GBP3, GBP5, GFAP, GFPT1, GFRA1, GINS4, GJA1, GLCE, GLG1, GLIPR1, GMPR, GNA12, GNAI3, GNG12, GOLGA3, GPBP1, GPD2, GPM6B, GPNMB, GPRC5A, GSPT1, GUCY1B1, H1-0, H2AC6, H2BC12, H2BC21, H2BC5, H4C15, HADH, HAS2, HAS3, HBEGF, HDHD2, HELLS, HELZ2, HERC5, HERC6, HES1, HES4, HLA-A, HLA-B, HLA-C, HLA-E, HLA-F, HMCN1, HMGB1, HMGB3, HMGCR, HMOX1, HOOK3, HOXA13, HOXB6, HSP90AA1, IFI16, IFI27, IFI35, IFI44, IFI44L, IFI6, IFIH1, IFIT1, IFIT2, IFIT3, IFIT5, IFITM1, IFITM3, IFNE, IFRD2, IGF1R, IGFBP5, IL11, IL1R1, IL31RA, IL6R, ILF3, IMPA2, IMPDH1, INO80C, INPP5F, INSIG1, IPO8, IRF9, ISG15, ISG20, ITGB1BP1, JOSD1, JPH1, KBTBD8, KCNH2, KCNMA1, KDELR2, KDSR, KLF3, KLF4, KLHL2, KLHL28, KLHL8, LACTB, LAP3, LAYN, LBH, LBR, LCOR, LEF1, LEPROT, LGALS3, LGALS3BP, LIF, LIPH, LMAN2L, LMNB1, LMNB2, LOX, LPCAT2, LPGAT1, LPL, LRP8, LRRC17, LTBP1, LY6E, MAN2A1, MAPRE1, MARCKS, MATCAP2, MBOAT1, MCM10, MCM2, MCM6, MCU, MDFIC, MED28, MEGF10, MEGF9, MELK, MGP, MKI67, MKNK2, MLEC, MLKL, MMD, MMP2, MMS22L, MOB1A, MOSPD2, MOV10, MRE11, MRPS27, MRS2, MSL3, MSMO1, MTRR, MTUS1, MX2, N4BP1, NABP1, NAP1L2, NAPEPLD, NCEH1, NDP, NEDD4, NEGR1, NEXN, NFIB, NFIX, NIN, NKIRAS1, NLRC5, NMI, NOG, NPY1R, NRGN, NRM, NSD2, NT5DC2, NT5E, NUCKS1, NUP35, NUPR1, OAS1, OAS2, OAS3, OASL, ODF2, OTULIN, OXCT1, PARP12, PARP14, PARP9, PCGF2, PCLO, PDCD4, PDGFA, PDGFC, PDLIM3, PELI1, PEX2, PGM2L1, PHF10, PHF11, PHLDB2, PIF1, PIK3AP1, PJA2, PKIB, PLA2G12A, PLA2G4A, PLAAT4, PLAU, PLK1, PLPBP, PLPPR4, PLSCR1, PLSCR4, PMEPA1, PML, PNPT1, PNRC2, POLD2, PPIA, PPM1K, PPP1R3B, PPT1, PRDM5, PRKAR1A, PRPF4, PRPS1, PRR16, PSMA4, PSMB8, PSMB9, PSME1, PSME2, PTBP3, PTDSS1, PTPRD, PXMP4, RAB21, RAB23, RAB2A, RAB4A, RAD23B, RAP1A, RAPGEF5, RASAL2, RASSF2, RBM3, RCAN2, REC8, REEP1, RFC5, RFLNB, RGS16, RGS20, RGS4, RHBDD1, RIGI, RNF138, RNFT2, RPL31, RRAS2, RSAD2, RSBN1, SAMD9, SAMD9L, SAMHD1, SAPCD2, SATB2, SCD, SCML1, SDC2, SESN1, SESN2, SETBP1, SETD7, SGMS2, SGPP1, SH3BP4, SH3RF2, SHFL, SHISA5, SIKE1, SKP2, SLC15A3, SLC16A4, SLC1A3, SLC26A2, SLC30A6, SLC35A5, SLC35D2, SLC39A10, SLC3A2, SLC44A5, SLC7A11, SLC7A2, SLFN5, SMC1A, SMC2, SMCO4, SMIM7, SMURF2, SNAP29, SNX18, SOBP, SORL1, SOST, SP100, SP110, SP4, SPAST, SPIN4, SPRY4, SREBF1, ST8SIA4, STAG1, STAT1, STAT2, STRN4, STX17, STX6, STXBP1, STYX, SVIP, SWAP70, SYNCRIP, SZRD1, TAF12, TAP1, TAP2, TASOR, TBC1D5, TBC1D9, TCIM, TDRD7, TENM3, TGFA, TGFBR1, TGFBR2, TGOLN2, THEMIS2, TKTL1, TM7SF3, TMBIM6, TMED7, TMEM140, TMEM150C, TMEM217, TMEM255A, TMEM40, TMEM70, TMEM74, TMOD1, TMPO, TMTC2, TNFAIP3, TNFRSF21, TNFSF10, TNFSF18, TNKS2, TOMM20, TOMM6, TPM2, TPRG1L, TRANK1, TRHDE, TRIB2, TRIM14, TRIM21, TRIM22, TRIM25, TRIM38, TRIM5, TSPAN9, TTC5, TUBB6, TUBGCP3, TYMS, UBA7, UBE2E2, UBE2L6, UHRF1, USF2, USP18, USP53, VANGL1, VCAN, VDR, VPS36, VSNL1, WLS, WSB2, YAP1, YWHAH, ZC3HAV1, ZFP36, ZNF423, ZNF610, ZNF652, ZNF91, ZNFX1
